Paper: PMC8816398
Source: Rummagene, which extracts columns of genes from supplementary tables. Genes are given as human symbols even where the study used another organism, and not in the table's order.

Column: KCIB_15_2027698.nxml--Gene
Caption: performed as previously described [20,21]. Primers used for gene expression analysis are described in **Table 1**  Primer sequencesKIAA1211RPS16P5TAS2R19GADPHKRT79DDX50LINC01366UTS2BCATGXP1GXP3GSRSOD2NOX2
Genes (10): CAT, CRACD, CYBB, DDX50, GSR, KRT79, SOD2, TAS2R19, UBA1, UTS2B
